Paper: PMC11313585
Gene lists read by software from the paper's tables and supplementary files (Rummagene). Names were converted to human gene symbols, whatever the organism studied; row order is not kept.

Column: ehae421.nxml-Table_1-Protein
Genes (15): CSRP3, FHL1, ACTC1, TPM1, FLNC, TNNC1, TNNT2, FHOD3, MYH7, JPH2, TRIM63, TNNI3, MYL3, MYL2, ALPK3

Column: ehae421.nxml-Table_2-Gene
Genes (5): LAMP2, GLA, KRAS, PRKAG2, TTR
